Paper: PMC12355543
Gene lists read by software from the paper's tables and supplementary files (Rummagene). Names were converted to human gene symbols, whatever the organism studied; row order is not kept.

Column: mmc3.docx-1-
Genes (9): TXNIP H3C15 FGF2 H1-5 H1-4 H4C5 H3C2 H4C11 H1-3

Column: mmc3.docx-3-Unnamed_0
Genes (24): H2BC5 H2AC11 H3C10 H2AC18 H2BC11 H1-2 UTP14C H2AC19 H2BC7 H2AC17 H1-4 H1-3 H3C2 H3C11 H3C15 H3C12 H4C15 H4C14 H1-5 H2BC4 H4C5 H2BC18 H4C8 H2AC13

Column: mmc3.docx-4-Unnamed_0
Genes (10): DLEC1 LIMS4 DAB1 ACOT11 TAS1R3 ZNF683 CIART NTRK1 PTCH2 HES2

Column: mmc4.xlsx-Sheet0-Unnamed_0
Genes (36): SLC52A1 FOS WWTR1 YAP1 TAS1R3 S1PR1 LPAR6 FOXO1 PAK6 GPR22 PDE4D CCR6 GPR17 MEF2B CCR7 GNG7 CREB3L1 GNG12 HTR2B CCR5 GPR18 PTGER3 ADCY6 GPR65 RGS18 JUN OPRL1 CX3CR1 RGS2 ACKR3 TTN CYSLTR2 ADGRG1 ADGRE1 F2RL1 GPR132

Column: mmc4.xlsx-Sheet1-Name
Genes (14): HTR2B PTGER3 CCR4 GPR17 P2RY11 CCR5 GPR18 GPR65 CXCR5 GPR132 GPR162 F2RL1 LTB4R2 CCR7

Column: mmc6.xlsx-Sheet1-Unnamed_0
Genes (10): ID1 AHNAK OTOF GIMAP1-GIMAP5 C9 CACNA1H PTCRA RAG1 CRIP2 KLF2
